Paper: PMC2888179
Source: Rummagene, which extracts columns of genes from supplementary tables. Genes are given as human symbols even where the study used another organism, and not in the table's order.

Column: ar2937.nxml--Gene
Caption: six RA susceptibility genes were significantly higher in RA patients than in healthy individuals (**1**)  Candidate genes identified from rheumatoid arthritis genome-wide association studiesCD244PADI4SLC22A2PTPN22CTLA4STAT4
Genes (6): PTPN22 SLC22A2 CD244 CTLA4 STAT4 PADI4
